Paper: PMC7733496
Source: Rummagene, which extracts columns of genes from supplementary tables. Genes are given as human symbols even where the study used another organism, and not in the table's order.

Column: 42003_2020_Article_1421.nxml--Unnamed_3
Caption: evidence for association was found for rs7278468 (β = 0.08; P = 3.6 × **1**)  Genome-wide significant associations for age-related nuclear cataractNearest geneintragenicITSN2COMMD1LINC01412, ZEB2SOX2TMPRSS5MMABGLTSCR1CRYAA
Genes (7): BICRA, COMMD1, CRYAA, ITSN2, MMAB, SOX2, TMPRSS5

Column: 42003_2020_1421_MOESM4_ESM.xlsx-Sheet1-Supplementary_Data_2_Variants_in_proximity_to_47_genes_linked_to_congenital_cataract_were_nominally_associated_with_ARNC_in_our_analysis
Caption: genes linked to congenital cataract were nominally associated with ARNC in our analysis (Fig. **2**)  Supplementary Data 2
Genes (92): ABHD12, ADAMTS10, ADAMTSL4, AGK, BEST1, BFSP1, BFSP2, CAV1, CHMP4B, CLPB, COL11A1, COL18A1, COL2A1, COL4A1, CRYBA1, CRYBA4, CRYBB1, CRYBB2, CRYBB3, CRYGA, CRYGB, CRYGC, CRYGD, CRYGS, CRYZ, CTDP1, CYP27A1, DHCR7, EPHA2, ERCC6, ERCC8, EYA1, FBN1, FKRP, FKTN, FOXE3, FTL, FYCO1, FZD4, GALK1, GCNT2, GFER, GJA8, GNPAT, HSF4, HYCC1, JAM3, KCNJ13, LIM2, LMX1B, LRP5, LSS, LTBP2, MAF, MAN2B1, MIP, MSMO1, MYH9, NF2, OPA3, OTX2, PAX6, PEX1, PEX10, PEX12, PEX13, PEX14, PEX16, PEX5, PEX6, PEX7, PITX3, POMT1, POMT2, PXDN, RAB3GAP1, RAB3GAP2, SC5D, SEC23A, SIL1, SIPA1L3, SIX5, SIX6, SLC16A12, SLC33A1, SORD, TDRD7, TFAP2A, TRPM3, UNC45B, VIM, WFS1

Column: 42003_2020_1421_MOESM3_ESM.xlsx-Sheet1-Unnamed_3
Caption: close to GWAS-significance levels using both the discovery and replication loci was performed (Table **1**)  Supplementary Data 1
Genes (7): BICRA, COMMD1, CRYAA, GJA3, ITSN2, MMAB, TMPRSS5

Column: 42003_2020_1421_MOESM3_ESM.xlsx-Sheet1-Unnamed_5
Caption: close to GWAS-significance levels using both the discovery and replication loci was performed (Table **1**)  Supplementary Data 1
Genes (17): C11orf52, CFAP68, CRYAA, DLAT, DRD2, FAM228A, GJA3, HSPB2, ITSN2, KCTD10, MMAB, MVK, PIH1D2, PKNOX1, PPP2R1B, RHOB, UBE3B
